Source: Rummagene, which extracts columns of genes from supplementary tables. Genes are given as human symbols even where the study used another organism, and not in the table's order.

Genes (62): PTPRZ1 CRYL1 PLOD3 HPS4 PRSS33 FCGR2A CDH19 DSTYK ATP1B3 ACOT7 S100A1 FAM78B CD44 TYRP1 SPRED1 EGLN1 GSN MFSD12 SLC6A8 IGSF8 MTARC1 GAS7 ZCCHC24 TSPYL5 KLF9 ALX1 ST6GALNAC2 MYO5A ASB9 SLC16A4 PLAT TBC1D7 KANK1 TRPV2 TYR BFSP1 SPRY4 ITGA9 C3orf70 GPNMB KCNJ13 CITED1 ZNF292 RETSAT GJA3 GYPC TBC1D16 ACP5 KREMEN1 STEAP1B LAMA4 CYP27A1 TRAK2 ANKRD7 RAP2B MLANA KIAA1549L MITF BAZ1A RAB38 UCN2 IGSF11
Column: pcbi.1008066.s012.xlsx-Sheet1-Gene_Name
Caption: above or the protein-protein interaction network with the BRAF gene (full list available in **S7 Table**)  Full gene rankings based on the estimated area under the coefficient function curve (analysis on resistant cell lines).Gene rankings of all selected genes based on the magnitude of the genetic effect on drug response. A positive (+) sign translates to a positive effect on cells survival after drug administration, a negative (-) sign translates to a negative effect on cells survival and a mixed (0) effect translates to a varying effect on cells survival which depends on drug dosage. Spearman’s correlation is calculated between drug dosage and gene estimated coefficient function values as an indicator of the magnitude change of the gene effect over the increasing dosage. Area corresponds to the area under the estimated coefficient curve and the SD corresponds to the standard deviation of the area based on bootstrapping. Mean fold change is calculated between the selected gene expression values of the cell lines carrying BRAF mutations with respect to wild type. Protein-protein interaction network distance is computed based on the shortest interaction path between the BRAF gene and each of the selected genes. Here, NI denotes absence of any interaction.(XLSX)  Click here for additional data file

Genes (224): MAG SCNN1B EMC9 PLP1 SPATA31D3 PRSS16 HSPG2 DUSP16 TNFRSF10D TRIM5 GDF11 TIMP1 RGS19 SYNJ1 ABHD11 ILF2 LUZP1 GPR22 HHEX PLEKHA6 STMN3 RFLNB LARP6 PRSS33 U2AF1L4 ATAD3C ZBP1 A2M UBE2T KIF21A LHFPL3 PPP1R3A SDCBP BNIP5 ZMYND8 UBTD1 IKBKB PKD2L2 PARVA ZNF552 SEC23B PROSER1 ICOS ST8SIA2 TMEM270 LIMK2 EIF2AK4 ITGA10 RAB34 CDH24 CORO1B IGF2R DRC9 FAM43A DYNC2I1 PMFBP1 UPP1 PMP22 MMP8 GIMAP2 ST8SIA6 ZCCHC9 CUBN ISG20L2 MRPL9 NSMAF MSRB3 AIF1L C9orf72 RASGRF1 LBX2 ITPRIP CMTM7 PIGB HEATR6 NRP2 SCGB3A1 SLC39A13 DONSON ATL1 AKAP5 CFAP161 THBD ASB9 SMOX ACP7 ARRDC2 GJA3 ERBIN HES4 DCAF12L2 OSBPL2 SHROOM3 PPM1F MYBL2 CNIH3 MOB1B SLC13A3 ADGRB3 ANTXR2 GLRX TM4SF19 SERPIND1 SYT7 ZDHHC19 KHDRBS3 MPPED1 NECTIN1 SERPINA3 CAMK2B PSMC3IP KCNJ5 SEMA6D LRATD1 ERRFI1 SPRY1 EMP1 SETBP1 SF3B4 DLC1 CYP4A11 PARM1 CPE LRRN2 PRR30 UCN2 TMTC1 INSL3 DIPK2A SEC31B RNF130 VIM JTB KIF3C DENND4B SLFN12 GLUD1 GNAO1 HUWE1 MAFB AFG1L PLIN3 PDPK1 KLF9 UBE2Q2 LMBRD2 NICN1 COMMD2 PELI1 ABLIM1 PTP4A2 GGT6 FHL3 KCNQ1 HTATSF1 USP2 ZNF175 CCDC120 DOCK1 SIRT3 CYP17A1 VOPP1 DENND2B RAB32 CHST11 HDIP1 ARPC5L SLC25A3 ARK2N PAIP2B PRDM8 MACC1 ELK3 GAPDHS IL1R2 FAM163A DUSP6 RBSN PPP1R13B ACSL4 RHOXF1 RORC SCARF1 GMEB2 TMEM254 KCNAB2 CXXC4 LPXN SUCNR1 DNMBP BFSP1 ACP1 JAG2 PLAT BTG2 ZNF555 LRP5 ZNF280A CAVIN3 ANGPT1 ABI2 NRAP FAM222A GON4L MAPT C1orf35 PRPF3 PHF23 MYNN KIR3DL1 STPG3 DUSP8 CARD19 UROD DLX6 MTARC1 EMP3 DRAP1 SELENOI CASP4 GLUD2 BCL2A1 ATP10A UPF3B
Column: pcbi.1008066.s006.xlsx-Sheet1-Ensembl_Gene_ID
Caption: The 230 genes were ranked based on the estimated AUC value (**S1 Table**)  Full gene rankings based on the estimated area under the coefficient function curve (analysis on the full data set).Gene rankings of all selected genes based on the magnitude of the genetic effect on drug response. A positive (+) sign translates to a positive effect on cells survival after drug administration, a negative (-) sign translates to a negative effect on cells survival and a mixed (0) effect translates to a varying effect on cells survival which depends on drug dosage. Spearman’s correlation is calculated between drug dosage and gene estimated coefficient function values as an indicator of the magnitude change of the gene effect over the increasing dosage. Area corresponds to the area under the estimated coefficient curve and the SD corresponds to the standard deviation of the area based on bootstrapping. Mean fold change is calculated between the selected gene expression values of the cell lines carrying BRAF mutations with respect to wild type. Protein-protein interaction network distance is computed based on the shortest interaction path between the BRAF gene and each of the selected genes. Here, NI denotes absence of any interaction.(XLSX)  Click here for additional data file

Genes (225): DYNC2I1 BCL2A1 HDIP1 GLRX HTATSF1 GIMAP2 DENND4B SYT7 JTB KLF9 CUBN UBTD1 CDH24 UCN2 SCNN1B ZDHHC19 UPF3B SEC31B PTP4A2 STMN3 ZBP1 LPXN ASB9 SF3B4 ZNF175 FAM222A KCNAB2 PMP22 TMEM270 MRPL9 MYNN STPG3 TMTC1 INSL3 SHROOM3 ANGPT1 COMMD2 LRRN2 HHEX KCNQ1 DLC1 SUCNR1 MOB1B CNIH3 U2AF1L4 PLIN3 PPP1R13B ARPC5L MMP8 ABHD11 CHST11 PIGB NICN1 MTARC1 PKD2L2 ATL1 LHFPL3 PRR30 MACC1 DRC9 SLFN12 PRSS16 TM4SF19 FAM43A NECTIN1 MYBL2 HES4 SMOX MSRB3 MAG ARRDC2 MPPED1 ADGRB3 GON4L CFAP161 GDF11 DUSP6 ITPRIP NRP2 RGS19 KHDRBS3 PRDM8 ILF2 DRAP1 ZNF280A DENND2B SERPIND1 ACP1 PPM1F FAM163A NRAP PARM1 RNF130 SPATA31D3 LARP6 SEC23B ST8SIA6 ACSL4 CPE GNAO1 C9orf72 DIPK2A PAIP2B LBX2 ICOS PLP1 ORAI1 SCARF1 SLC39A13 PPP1R3A EMP1 ANTXR2 DNMBP LRATD1 LUZP1 MAPT GGT6 NSMAF PHF23 SIRT3 C1orf35 ZMYND8 AFG1L SDCBP MAFB ABI2 SCGB3A1 UROD RAB34 SELENOI PARVA PELI1 ZNF552 ERBIN RHOXF1 KCNJ5 ARK2N ATP10A FHL3 SLC25A3 TNFRSF10D HEATR6 CAVIN3 ITGA10 ATAD3C PSMC3IP BFSP1 DCAF12L2 DUSP16 PLAT GMEB2 CXXC4 BTG2 ISG20L2 CMTM7 PDPK1 UBE2Q2 ACP7 DLX6 LIMK2 ERRFI1 AKAP5 RORC USP2 UPP1 HSPG2 SPRY1 PLEKHA6 ZCCHC9 DONSON IGF2R HUWE1 ST8SIA2 RAB32 PRPF3 CCDC120 ELK3 GLUD1 SYNJ1 CORO1B LMBRD2 SERPINA3 CASP4 IKBKB EMC9 PROSER1 PRSS33 KIF3C VIM CYP17A1 KIR3DL1 BNIP5 GJA3 KIF21A TMEM254 LRP5 PMFBP1 EIF2AK4 RASGRF1 RBSN TIMP1 CYP4A11 TRIM5 EMP3 RFLNB VOPP1 GLUD2 GPR22 SETBP1 GAPDHS DOCK1 CARD19 OSBPL2 SLC13A3 AIF1L UBE2T JAG2 A2M IL1R2 CAMK2B ABLIM1 THBD SEMA6D DUSP8 ZNF555
Column: pcbi.1008066.s006.xlsx-Sheet1-Gene_Name

Paper: PMC7920352
